Paper: PMC2687076
Source: Rummagene, which extracts columns of genes from supplementary tables. Genes are given as human symbols even where the study used another organism, and not in the table's order.

Column: v1.xml-Table_1-Nearby_genesf
Genes (23): ADGRG6, ANKFN1, CDK6, DCC, DOT1L, DYNC2I1, E4F1, FBLN5, FUBP3, GPAT4, GRB10, H1-3, HHIP, HMGA2, LIN28B, LYAR, NKX2-1, PAPPA, PRKG2, RAB40C, TMED3, TMEM230, ZBTB38
